Paper: PMC4823160
Source: Rummagene, which extracts columns of genes from supplementary tables. Genes are given as human symbols even where the study used another organism, and not in the table's order.

Column: NIHMS731268-supplement-1.docx-0-Cytokine
Caption: GM-CSF, IL-10, IL-1β,(20) IL-6,(21) IL-18,(22) and IL-21 in supernatants collected from the co-culture experiments (**Supplementary Table 1**)
Genes (7): IL27, IL6, IL4, IL5, IL10, IL18, IL22
